Paper: PMC8105664
Source: Rummagene, which extracts columns of genes from supplementary tables. Genes are given as human symbols even where the study used another organism, and not in the table's order.

Column: main.nxml--Name
Caption: 1 min. The primer sequences were synthesized by Sangon (Shanghai, China) and shown in **Table 2**  The primer sequences for RT-qPCR in this studyForwardmiR-198U6circ_0010220ARHGEF10LSTX618SIGF1RTRIM44SOX5WNT7BTGM2XIAPIKBKB
Genes (9): ARHGEF10L IGF1R IKBKB SOX5 STX6 TGM2 TRIM44 WNT7B XIAP
